Paper: PMC4926372
Source: Rummagene, which extracts columns of genes from supplementary tables. Genes are given as human symbols even where the study used another organism, and not in the table's order.

Column: ijms-17-00838.nxml--Gene
Caption: that, when mutated, predispose to an increased lifetime risk of primary MDS and/or AML (**Table 1**)  Familial myelodysplastic syndromes (MDS)/acute leukemia (AL) predisposition syndromesRUNX1ANKRD26DDX41ETV6GATA2SRP72CEBPAComplementation GroupsTERC, TERT, others
Genes (7): ANKRD26 CEBPA DDX41 ETV6 GATA2 RUNX1 SRP72
